Paper: PMC4787024
Source: Rummagene, which extracts columns of genes from supplementary tables. Genes are given as human symbols even where the study used another organism, and not in the table's order.

Column: hdy201598a.nxml--Locus
Caption: Eight SSR loci (**Table 2**)  Primer sequences and characteristics of eight microsatellite loci newly reported here for DactylorhizaD2D5D8D16D51D52D55D81
Genes (5): DIO2, MAB21L3, TPD52, TPD52L3, UBA7
